Paper: PMC3559989
Source: Rummagene, which extracts columns of genes from supplementary tables. Genes are given as human symbols even where the study used another organism, and not in the table's order.

Column: 1742-4682-9-53.nxml--Symbol; 1742-4682-9-53.pdf-16-Symbol
Caption: was screened, and the composed structure data set was shown in Tables 1 and **2**  Similarity comparison result in CC-domain data setCENP-EGCN4ROCK1CENP-BPAK1GP41-HIVATG12ROCK2CENP-A
Genes (7): CENPA, ATG12, ROCK2, PAK1, ROCK1, CENPB, CENPE

Column: 1742-4682-9-53.pdf-15-Symbol
Genes (13): RASEF, STK24, MACF1, CXCL12, NINL, TNNC1, S100A1, S100A4, PRKD1, S100A11, S100A12, S100A2, REPS1
